Paper: PMC12007623
Source: Rummagene, which extracts columns of genes from supplementary tables. Genes are given as human symbols even where the study used another organism, and not in the table's order.

Column: FSB2-39-e70556-s010.xlsx-S6_Signalome_placenta-Supplementary_Table_6A_Identification_of_the_protein_modules_regulated_by_kinases_in_the_placental_signalome_p_0_05
Genes (15): AGPS, AKAP1, DCP1A, FXR2, IMPACT, JCAD, MACROH2A1, NCBP3, NFIB, PDXDC1, PLEKHA7, SEPTIN9, TBC1D10A, TSC22D4, VDAC2

Column: FSB2-39-e70556-s010.xlsx-S6_Signalome_placenta-Unnamed_1
Genes (23): ARHGAP21, BPGM, DCK, DGCR8, DPYSL2, EIF5B, EPPK1, HCFC1, HDAC2, KDM5A, KRT19, LPIN3, MAP2K6, MCM2, OSBPL8, PCBP1, RANBP3, RAP1GAP, RPS10, SYDE1, TMX1, TP53BP1, TRAPPC10

Column: FSB2-39-e70556-s010.xlsx-S6_Signalome_placenta-Unnamed_2
Genes (16): ASPSCR1, C1orf116, FAM193A, FYN, GIGYF2, NOSTRIN, PDCD4, PLEKHH1, PPHLN1, PXN, SHISA3, SLAIN2, SLC43A1, SMARCAD1, VDAC1, ZNF638

Column: FSB2-39-e70556-s010.xlsx-S6_Signalome_placenta-Unnamed_4
Genes (18): CARMIL1, CGN, CTPS1, CTTNBP2NL, DOCK6, EML4, GYS1, HIF3A, KANK3, KCTD12, KDM4C, LRRFIP2, PIAS1, PLEC, PLEKHA6, SIK3, UBXN1, VCPIP1

Column: FSB2-39-e70556-s010.xlsx-S6_Signalome_placenta-Supplementary_Table_6B_Predicted_kinase_substrate_interactions_in_the_placental_signalome_p_0_05
Genes (25): ASPSCR1, C1orf116, CAST, EIF5B, EML4, FYN, GIGYF2, KRT19, LARP1, LSR, MAPK14, MTOR, OSBPL8, PCBP1, PLEKHA7, POLR2A, PRKAA1, PRKCE, PXN, RPS6KA5, SLC43A1, SMARCAD1, SYDE1, TP53BP1, ZNF638

Column: FSB2-39-e70556-s010.xlsx-S6_Signalome_placenta-Unnamed_16
Genes (19): ASPSCR1, CAST, DCK, FYN, GIGYF2, HCFC1, LARP1, LSR, MCM2, OSBPL8, PCBP1, PDCD4, POLR2A, PXN, RAP1GAP, SIK3, SLAIN2, SYDE1, VDAC2

Column: FSB2-39-e70556-s010.xlsx-S6_Signalome_placenta-Unnamed_17
Genes (18): DLG5, GIGYF2, HCFC1, LARP1, LSR, MAP2K6, MCM2, OSBPL8, PCBP1, PLEKHA7, POLR2A, PPHLN1, RANBP3, RAP1GAP, SLC43A1, SMARCAD1, VDAC1, VDAC2

Column: FSB2-39-e70556-s010.xlsx-S6_Signalome_placenta-Unnamed_18
Genes (21): ARHGAP21, ASPSCR1, DGCR8, DLG5, EIF4EBP1, FYN, KDM5A, KRT8, LSR, MCM2, NFIB, NOSTRIN, OSBPL8, PDCD4, POLR2A, PPHLN1, PXN, RANBP3, RAP1GAP, SH3PXD2A, TP53BP1

Column: FSB2-39-e70556-s010.xlsx-S6_Signalome_placenta-Unnamed_19
Genes (21): DCK, DGCR8, EIF4EBP1, EPPK1, FAM193A, KDM4C, KDM5A, MCM2, NCBP3, NFIB, NOSTRIN, OSBPL8, PLEKHA7, POLR2A, PXN, RANBP3, SHISA3, TP53BP1, TRAPPC10, VDAC1, VDAC2

Column: FSB2-39-e70556-s010.xlsx-S6_Signalome_placenta-Unnamed_20
Genes (21): ASPSCR1, BPGM, CAST, DCK, DPYSL2, EIF4EBP1, FAM193A, GYS1, HCFC1, HDAC2, KRT8, LPIN3, MAP2K6, MCM2, NCOR1, OSBPL8, PLEKHH1, RPS10, SHISA3, SYDE1, TRAPPC10

Column: FSB2-39-e70556-s010.xlsx-S6_Signalome_placenta-Unnamed_21
Genes (17): ARHGAP21, C1orf116, DLG5, DPYSL2, HDAC2, KDM5A, LPIN3, MAP2K6, NCBP3, NFIB, PLEC, PLEKHH1, PPHLN1, RAP1GAP, SYDE1, TMX1, VDAC2

Column: FSB2-39-e70556-s010.xlsx-S6_Signalome_placenta-Unnamed_22
Genes (20): ARHGAP21, BPGM, DLG5, EPPK1, FAM193A, FXR2, HCFC1, HDAC2, NOSTRIN, PACS1, PLEC, PLEKHA7, PLEKHH1, PXN, RAP1GAP, SLC43A1, SYDE1, TP53BP1, TRAPPC10, ZNF638

Column: FSB2-39-e70556-s010.xlsx-S6_Signalome_placenta-Unnamed_23
Genes (20): CAMSAP3, DPYSL2, EIF5B, GIGYF2, HCFC1, HDAC2, LARP1, LPIN3, NOSTRIN, PACS1, PLEKHA7, PLEKHH1, POLR2A, PPHLN1, PXN, RPS10, SHISA3, SIK3, SLAIN2, ZNF638

Column: FSB2-39-e70556-s010.xlsx-S6_Signalome_placenta-Unnamed_24
Genes (19): C1orf116, EIF5B, GIGYF2, HDAC2, LARP1, LPIN3, PACS1, PCBP1, PLEKHA7, PLEKHH1, POLR2A, PPHLN1, RPS10, SHISA3, SLAIN2, SLC43A1, SMARCAD1, SYDE1, TP53BP1

Column: FSB2-39-e70556-s005.xlsx-S10_Signalome_fetal_liver-Supplementary_Table_10A_Identification_of_the_protein_modules_regulated_by_kinases_in_the_fetal_liver_signalome_p_0_05
Genes (35): AAK1, ARHGAP25, BAG3, BAG6, BORA, COMT, DBN1, DYNC1LI2, E2F6, ERICH5, FBXO28, FNBP4, HSPB8, LSR, MTA2, PARP12, PARP14, PEX1, PHF12, PHRF1, PLCB3, POGZ, PSMF1, REPS1, REPS2, RPS6, SCAP, SEC23IP, STEAP3, STRIP1, TCP11L2, TGM1, TMEM132E, TOP2B, VCPIP1

Column: FSB2-39-e70556-s005.xlsx-S10_Signalome_fetal_liver-Unnamed_2
Genes (18): APBB1IP, ASS1, CCND3, DNTTIP2, DSN1, ESYT1, GCH1, GPHN, HNRNPC, MAF1, MCMBP, MORC4, PABIR2, POLA2, RECQL5, SIPA1L1, TACC2, WDR44

Column: FSB2-39-e70556-s005.xlsx-S10_Signalome_fetal_liver-Unnamed_3
Genes (33): ASAP1, C1orf35, CGN, COBLL1, EPS15L1, ERRFI1, FBXO4, G3BP1, G3BP2, HAO2, ITPRID2, ITSN1, KIF22, MARCKS, MGRN1, MIA3, MICAL3, MTBP, MYO10, MYO18A, PABPN1, PDZK1, PML, PPP1CB, PRKAB2, RABGAP1L, RPL30, SFPQ, SPECC1, SYK, TCOF1, TRMT44, UFD1

Column: FSB2-39-e70556-s005.xlsx-S10_Signalome_fetal_liver-Supplementary_Table_10B_Predicted_kinase_substrate_interactions_in_the_fetal_liver_signalome_p_0_05
Genes (22): ACSS2, ASS1, CDK1, CDK5, E2F6, ESYT1, GCH1, GPHN, HNRNPC, LMNA, MAF1, MAP2K1, MORC4, PARP12, POLA2, RAB3IP, SACK1H, SCAP, SPECC1, TCP11L2, TNK2, UHRF1

Column: FSB2-39-e70556-s005.xlsx-S10_Signalome_fetal_liver-Unnamed_20
Genes (22): ACSS2, BAG6, C1orf35, DDX24, DNAJC12, DNTTIP2, DSN1, EPS8L2, ESYT1, GPHN, MCMBP, MINDY1, ORC1, PABPN1, PHRF1, POGZ, SCAP, SRRM1, SRRM2, TCP11L2, UHRF1, WDR44

Column: FSB2-39-e70556-s005.xlsx-S10_Signalome_fetal_liver-Unnamed_21
Genes (20): CHAMP1, COMT, DBN1, E2F6, E2F8, GPHN, HSPB8, MCMBP, POGZ, POLA2, PPP6R3, PRKAG2, RAB3IL1, RECQL5, SIPA1L1, SYK, TACC2, UHRF1, WDR44, ZC3HC1

Column: FSB2-39-e70556-s005.xlsx-S10_Signalome_fetal_liver-Unnamed_22
Genes (21): ATXN2L, BAG6, DNTTIP2, ESYT1, GPHN, MAF1, MCMBP, MGRN1, MINDY1, MORC4, PHF12, PHRF1, POLA2, PSMF1, RECQL5, SACK1H, SRRM1, STRIP1, TCOF1, TMEM132E, ZC3HC1

Column: FSB2-39-e70556-s005.xlsx-S10_Signalome_fetal_liver-Unnamed_23
Genes (20): APBB1IP, ASS1, ATXN2L, CCND3, DSN1, DYNC1LI2, E2F6, EPS8L2, HNRNPC, HSPB8, MTA2, PHF12, PHRF1, PLCB3, POLA2, RAB3IP, SCAP, SFPQ, TACC2, WDR44

Column: FSB2-39-e70556-s005.xlsx-S10_Signalome_fetal_liver-Unnamed_24
Genes (21): ACSS2, APBB1IP, ATXN2L, BAG6, CCND3, CHAMP1, DDX24, DNTTIP2, E2F8, FBXO28, HSPB8, ORC1, PABIR2, PARP12, POLA2, PPP6R3, PSMF1, RAB3IL1, RECQL5, SEC23IP, SIPA1L1

Column: FSB2-39-e70556-s005.xlsx-S10_Signalome_fetal_liver-Unnamed_25
Genes (19): ACSS2, CCND3, CDK5RAP2, DNAJC12, EPS8L2, HNRNPC, LSR, MORC4, PABIR2, PARP12, PEX1, PLCB3, POLA2, RAB3IP, SIPA1L1, SRRM1, SRRM2, TMEM132E, TNK2

Column: FSB2-39-e70556-s005.xlsx-S10_Signalome_fetal_liver-Unnamed_26
Genes (19): AAK1, ACSS2, ASS1, CHAMP1, DNAJC12, DSN1, E2F8, LMNA, MARCKS, PARP14, PLEKHO2, POLA2, RABGAP1L, SEC23IP, SPECC1, SRRM2, TACC2, TCP11L2, UHRF1

Column: FSB2-39-e70556-s005.xlsx-S10_Signalome_fetal_liver-Unnamed_27
Genes (5): DDX24, GPHN, MAF1, ORC1, PSMF1
